Gene lists read by software from the paper's tables and supplementary files (Rummagene). Names were converted to human gene symbols, whatever the organism studied; row order is not kept.

Genes (86): ADCY3, AGBL4, ASB4, ATP2A1, BCDIN3D, BDNF, CADM1, CADM2, CALCR, CBLN1, CCDC171, CLIP1, CREB1, DMXL2, EHBP1, ELAVL4, EPB41L4B, ERBB4, ETS2, ETV5, FHIT, FIGN, FOXO3, FPGT-TNNI3K, FTO, FUBP1, GALNT10, GBE1, GNAT2, GNPDA2, GPRC5B, GRID1, GRP, HHIP, HIF1AN, HIP1, HNF4G, HSD17B12, IFNGR1, ILRUN, INO80E, KAT8, KCNK3, KCTD15, LINGO2, LMX1B, LRP1B, MAP2K5, MC4R, MTCH2, NAV1, NEGR1, NLRC3, NRXN3, NT5C2, OLFM4, PGPEP1, POC5, PRKD1, PRKN, PTBP2, QPCTL, RABEP1, RALYL, RARB, RASA2, RMC1, RPTOR, SBK1, SCARB2, SEC16B, SLC39A8, SMG6, STXBP6, TAL1, TCF7L2, TFAP2B, TLR4, TMEM18, TOMM40, TRIM66, UBE2E3, USP37, ZBTB10, ZC3H4, ZFP64
Column: ehz388_supplementary_data.docx-2-Nearby_gene
Caption: electronic health, hospital procedure codes, and self-reported information confirmed by interview with a nurse (**Supplementary material online**)  Click here for additional data file

Paper: PMC6945523
